Gene lists read by software from the paper's tables and supplementary files (Rummagene). Names were converted to human gene symbols, whatever the organism studied; row order is not kept.

Genes (171): RAB7A ATOSA TMEM106C ADH5 SLC26A7 CLIP1 PSG8 TMEM97 SERPING1 FNTB ZFP1 TTC4 SIAE NT5E GFM2 CAST HLA-A NPLOC4 CPXM2 ERP29 ZNF559 ING2 DNAL1 PLA2G2A SAMD4A PAPPA NOPCHAP1 NAPA ISG15 ANO10 MRPL23 PRRC2A TPM2 ST6GALNAC1 WDR62 LAMTOR5 ZNF264 ELN ZNF134 VPS29 TSPAN5 GBP1 INTS14 NDUFA2 ZNF197 PMM1 SYT16 HNRNPU GLIS2 FCRL2 RPS25 NDUFS1 ZNF431 CD37 ZNF750 ANKRD36B UBA3 SHARPIN CCDC69 LZTR1 RPS23 EPS15 NISCH SIPA1L1 IL15 POLR2J3 ERH RALGPS1 RUNDC1 CAMK1D IDI1 DUSP12 UBC ZC3H15 MATN3 FAM228B NBPF19 MOV10 CBX4 APMAP MAPK4 SPDYE5 FAM114A1 CYBRD1 SAMD8 TBC1D13 TPRN EIF4ENIF1 SEC11A ATXN1L TRIM66 DENND1A PEX19 PUM2 ADAM15 TMEM168 MUS81 C2orf92 CDK12 GLUD1 EPB41L1 RO60 SLC9A1 ECSCR RNF146 SLC35G2 SPATS2 ACER3 MAP4K3 LMLN ZNF443 ACKR2 AGO2 GNLY ITGB3 NR1H3 CSNK1G2 SIN3B NSRP1 HP1BP3 BRAP MAPK3 PNPO MRPS27 CXCL1 COPRS PRPF31 ACO2 B3GNT9 CD274 EXOSC10 DPYD SPATA13 MRPS16 ARPIN-AP3S2 PTPRJ CCM2L PCBP2 ATPAF2 ZFP36L2 PRKCD OGFOD2 C22orf39 RASA2 NEIL1 AAK1 RGL1 GTF2E2 CREM RPL6 HARS2 AP3M1 IMMP2L LARS2 NUSAP1 SENP3 PLEKHG4 NSUN5 ZER1 SNUPN COQ10B SAR1B CSH1 FBXW7 KYAT3 HMGN3 PAN3 GATD3 CMTM4 SHMT2 DDB2
Column: 41467_2022_28365_MOESM4_ESM.xlsx-Supplementary_Data_6-Gene
Caption: regulated placental expression (traits and cohorts for each GWAS are summarized in Supplementary Data **1**)  Supplementary Data 1-21

Genes (14): MATN3 AP3M1 RPL6 NSUN5 SAMD8 NR1H3 MRPS16 PUM2 ERP29 ELN PTPRJ BRAP PRKCD NISCH
Column: 41467_2022_28365_MOESM4_ESM.xlsx-Supplementary_Data_9-Gene
Caption: regulated placental expression (traits and cohorts for each GWAS are summarized in Supplementary Data **1**)  Supplementary Data 1-21

Genes (9): CMTM4 ATPAF2 RPS25 RPL6 SEC11A ERP29 IDI1 ZC3H15 IMMP2L
Column: 41467_2022_28365_MOESM4_ESM.xlsx-Supplementary_Data_12-Gene
Caption: regulated placental expression (traits and cohorts for each GWAS are summarized in Supplementary Data **1**)  Supplementary Data 1-21

Genes (9): ELL DAB2 SMARCC1 SLC2A4RG ZC3H15 RORA EPS15 NFKBIA CUL5
Column: 41467_2022_28365_MOESM4_ESM.xlsx-Supplementary_Data_15-Transcription_Factor; 41467_2022_28365_MOESM4_ESM.xlsx-Supplementary_Data_16-Exposure
Caption: regulated placental expression (traits and cohorts for each GWAS are summarized in Supplementary Data **1**)  Supplementary Data 1-21

Genes (9): C22orf39 UBA3 ZNF443 HNRNPU MAP4K3 ZC3H15 ATOSA PAPPA SPATA13
Column: 41467_2022_28365_MOESM4_ESM.xlsx-Supplementary_Data_15-Gene; 41467_2022_28365_MOESM4_ESM.xlsx-Supplementary_Data_16-Outcome
Caption: regulated placental expression (traits and cohorts for each GWAS are summarized in Supplementary Data **1**)  Supplementary Data 1-21

Genes (29): SAR1B APMAP CLIP1 PRRC2A FBXW7 LARS2 GLUD1 TMEM106C MOV10 KYAT3 NBPF19 HARS2 ARPIN-AP3S2 ZNF559 ATOSA RAB7A SHARPIN UBA3 PLA2G2A ZNF134 MAPK4 RALGPS1 CCM2L ST6GALNAC1 CMTM4 SENP3 GNLY CXCL1 IMMP2L
Column: 41467_2022_28365_MOESM4_ESM.xlsx-Supplementary_Data_17-TWAS_Gene
Caption: regulated placental expression (traits and cohorts for each GWAS are summarized in Supplementary Data **1**)  Supplementary Data 1-21

Genes (630): OVOL2 TTC9 ESPL1 SVIP PRSS23 DBF4 NDUFB3 DPH3 EMP2 NDC80 RHNO1 UQCRQ NDUFS8 MT1X AKAP12 LMNB2 TRPM6 CMTM6 NINJ1 CBX2 FOXM1 OSBPL6 HSDL2 MPV17L2 CSRP2 SCML2 RCAN1 SRSF7 CEP55 EEF1E1 OBI1 FBN2 RFX5 SIX4 MICOS10 C6orf132 ACTG2 SHROOM1 NGRN BRI3BP ROR1 SHROOM2 ALDH3A2 MAGOHB PITHD1 TSPAN4 CLTB TIMM10 CEP135 POLR2K HSPA1A USP18 PRKACB ASNS ECM1 CCN1 IDE GTF2H2C_2 COL17A1 TIGAR HELLS GCLM ABHD17B CYP1A1 EED SPR ZNF43 HCAR2 OIP5 UBE2S AIDA IFNAR1 CCND3 IKBIP EDIL3 BIN1 B3GALNT2 UBE2N ADAMTS9 ADAT1 CENPA MYBL2 FRMD4B GBX2 ICMT RUMY4 TAGLN ENTPD4 MMS22L CLU TIMM23 ANP32E CDCA5 KLHL5 NAA50 MAP3K20 NFKBIZ EIF1AY TUBB6 DECR2 HYCC1 ARPC5L AP4E1 PCLAF AOPEP APBA1 RAB31 SENP1 PPAT ERCC6L MAP2K6 CALM2 MANF RAB3IP ERF EXO1 ELOVL2 NLRP7 MAD2L2 FGFR2 CLOCK BIVM-ERCC5 NUAK1 WWC2 CENPE SMN1 TIMM22 PLCXD2 SFMBT1 SFN CIP2A SSX2IP GART LSM5 MAGI3 CHD1L MT1F CDC7 HAT1 TUB ITM2C CCDC88A TUBB4B PIGW BICDL1 MTMR9 SLBP PDGFRB CPT1A PEG10 F3 G2E3 PRDX1 BUB1 MTA2 TAP2 KPNA2 RADX WNT7B SACS NIPSNAP3A HMGB1 NAB1 NFE2L2 DCLRE1A ALPG TCEA1 DNAJC6 TAP1 DCPH1 PIP5K1B IFNAR2 SNF8 LHX4 KRAS HLA-DQA1 GCSH SIPA1L2 ABLIM1 SLC1A4 CCDC126 MCUB N4BP2 ZFP36L2 KIFBP SPINDOC GPRIN1 CKAP2L TMX4 PARD3B C4A CISD1 PALLD RPA3 HAND1 HMGB2 SRXN1 DSC3 CCNB1 TCF19 CRELD2 ZNF664 BUB1B DYNC1LI1 SPTLC2 DSCC1 SAMHD1 SLC26A2 BZW1 MAP1LC3C TOP2A KNL1 ANXA8L1 GALNT10 METTL5 ACAT2 SRBD1 FBXO5 TSPYL4 ARSB FOXO4 HNRNPAB HEG1 ZNF219 TRIP13 NKX3-1 RAB23 UHRF1 PDLIM1 USP1 DEGS1 CDKN2A LENG1 NPPB KPNA4 GZF1 DHFR LMNB1 SEPHS1 TPM1 CDK2AP1 BMP4 PDRG1 L1CAM RNF128 DDIAS CDKN3 POLR2L LRRFIP2 LAMP3 TSPAN13 ENOPH1 GPRC5A WDR77 UBE2T H2AZ1 SCLT1 TUBB2A PDGFA PARP12 NME1 CCND1 HJURP TMPO DEPDC1 MELK MFAP5 MYL9 POLR3K TTL TMEM131L EPS15 SKA3 PINK1 RYK HEATR5A ANAPC13 MPC1 THSD7A BICD1 NSD2 ACSL4 MPHOSPH6 LYAR RUMY1 PI4K2B GNG10 TAF9B SMIM10L1 KCTD15 KCNAB2 FIGNL2 SRM GET1 DYNLT2B IFT25 CHPT1 DNAJA1 LRRC40 ASF1A TCEAL7 PCMT1 TYMS KLHL23 MEAF6 MRPS6 AK6 ZDHHC2 DUSP16 MYOZ1 TENT5B DDX39B MFHAS1 TMC7 AP3S2 DTYMK TUBA1B DTL CDK7 DONSON LRATD2 ITM2A PCNA KIF18A CMC2 SHROOM3 SKA1 DCK ME2 CASP3 TRAPPC4 KCTD9 CRIP1 GPD1L CENPN ABHD8 RB1 TEX30 CADM1 AP5M1 AURKA INAFM2 JDP2 RUMY2 RNF144B GTF2H2 YOD1 EPOP LYRM7 CCDC34 EIF2AK4 COL5A2 TNFRSF10C TRAPPC13 RNF8 ZBTB18 SLC4A7 TUBG1 SDC3 CHORDC1 WARS1 MSANTD3 THEM4 PHF5A DNAJC22 ANAPC4 H2AX RGL2 TRIML2 FOXJ1 AK1 JUN ZIC5 NRN1L IQCJ-SCHIP1 LIG4 PSMG1 ZNF326 APOL2 BOLA3 SLC7A7 LAYN AP1S3 STX2 SNCG GTF2H2C AKAP5 MND1 PPIC GASK1B PTP4A1 UCK1 TAGLN2 SNRPG NCBP1 TLN2 METTL8 MRPL35 CENPW HIGD1A B4GALT6 USP12 MYL11 IFITM3 MICB KCTD3 SPHK2 C5orf63 SAC3D1 ATP6V0E2 SLC39A14 CEP170 MAP3K14 ALPP GRHL2 HMMR IFI30 EIF4EBP1 CCP110 TACC3 RBBP8 CACNA1D E2F7 CTSV CRY1 ZBTB2 ST3GAL2 ACADM COQ10B NDUFS6 LMO7 GLRX NAA40 CYCS TSEN15 CDK2AP2 LARGE2 TXNDC5 EPHA4 CENPU POLR2D SLIRP SOCS4 VOPP1 PHTF1 TMA7 NKAIN4 MGARP DIAPH3 SLC7A4 DHRS3 CEP15 NAA38 BRIP1 NFATC2 GINS2 SLC35D1 RFLNB TANC1 LAMB3 RIOX1 CCNE2 RESF1 JPT1 CDCA3 DLGAP5 ZC3H7A CDCA2 PARP2 STXBP6 TMEM14A DDAH1 NEIL3 CDX2 MCC PIK3R3 ATP5MG NPR2 PIR FST RANBP1 CEP57L1 FAM169A GJC1 WNT6 PSEN2 HNRNPA3 KIF14 RACGAP1 MCM8 CDC6 CRYAB PPP1R11 CACNG4 POMT2 KIF3A FRMD6 HSPH1 LSM1 PRPS2 AJUBA HINT1 NTN1 ZNF142 TBL1X SLC37A4 CAPN2 ACOT7 PSAT1 CDCA8 TNNT2 SLCO2A1 EIF2B3 ANGPTL2 PSIP1 SH3RF1 MYCT1 BAG2 BLOC1S2 BLM TIPIN PRAG1 PRPS1 BTG3 EID2 APIP PPP2R1B PGRMC1 MT2A FAIM MAB21L4 RAD51AP1 EPHA2 CDK1 PCDH1 SUMO1 ESCO2 CLSPN TMEM62 STK17A SPC25 POLA2 ANKRD33B BEX3 GDF6 S100A10 PHACTR4 GTF2A2 PKP4 CCNA2 CENPI HERC5 ISM2 ASF1B RASSF2 SDF2L1 PSMD12 EXOG MZT1 RMI1 DPYSL2 PARP1 CDR2 ITPRIP RAB5IF ZC3HAV1 ANXA8 ORC6 SUV39H2 CCNI2 SRGAP1 AMIGO2 AMD1 HPS5 CALM1 ITGAE DCTD PARPBP HNRNPLL ARL13B CEP78 FBLN5 ZMPSTE24 KIF18B GCH1 PALM2AKAP2 CENPO PDZK1 STON2 NQO1 NCAPG PFN2 WDR62 PHF6 YBX1 SERTAD4 EFNB1 GTSE1 PEA15 JADE3 SFRP1 SGK3 NAE1 PCGF5 NUSAP1 KBTBD8 OLFML1 BAK1 MPC2 KIF20A CRYBA2 P3H2 CDC20 CCDC117 FKBP3 PDLIM7 RUSC2 CDC25A FARSB KIF23 KRT7 SMIM1 SERPINF1 DYNC2I2 HIP1 AGER CLDN19 LRR1 ATP1B1 WNT10A
Column: 41467_2022_28365_MOESM4_ESM.xlsx-Supplementary_Data_18-Gene
Caption: regulated placental expression (traits and cohorts for each GWAS are summarized in Supplementary Data **1**)  Supplementary Data 1-21

Genes (797): LIPG SRRM2 PFKP GPR78 ST8SIA4 SH2D3A EPS8L1 PHC1 COL7A1 CORO1A RGS12 SNTA1 FOXO3 PHLDB3 CCDC9 GAB2 CGB5 CNKSR1 RHOU DBP LAMB2 MED12L NCOA3 ATP2B4 EDEM1 ALOX5 GCNT1 DENND4A CGB8 BACE2 ARL8A IQSEC1 SH3PXD2B NUPR1 DOCK11 NXNL2 MAFF GGT7 IRX4 HK2 NCOR2 ARHGAP33 PGM1 TTC39A CRISPLD2 UPK2 MCCC1 CAMSAP3 SHANK2 DNM2 ZNF750 CDK10 SHB GRN CALCOCO1 DCAKD PDE6B SP6 JADE2 MARK4 SELENOM NEDD4L RASGRF2 ADAM8 DSP HERC3 KIFC2 GLG1 ATG2A TMEM45A HRH1 LGR6 RAB11FIP5 ITGB4 RUSF1 SYDE1 FAM107B MMP15 IGSF9B H6PD PLXNB2 CEBPB CEP85 SLC39A11 KCNK1 WSB1 H2BC5 PFKFB3 THBS3 APBB3 ADGRF5 PDCD4 VPS51 ANGPT4 BRWD3 SLC1A3 ENG PKD1L2 GPR146 LRPPRC BACC1 SLC41A3 MED15 NLGN3 IGSF3 SH2B2 TMC6 ACADVL PPARGC1A EZH1 MLLT1 RASL11B CSGALNACT1 MUC15 SFXN3 SNX25 CAPN12 AMDHD2 IL1R1 AKAP13 ZMYND8 PPM1L B4GALNT4 STK40 WDR59 SLC26A6 SEMA7A SDK2 SDK1 LMNTD2 USP43 ARLN WEE1 PLA2G6 PKHD1 SLC8A2 KIAA1671 STRA6 GATA3 POMT1 SH3TC1 CRYBG2 ACAD10 KRT23 ADM2 R3HDM2 CPZ FURIN SEZ6L2 CSMD1 EGLN3 BHLHE41 PTGDS CFAP96 TSC22D1 TIMP2 ST3GAL4 WIPI1 EGLN1 MMP2 CELF2 MSX2 RILPL1 TNIP2 MME CREBRF TENT5A PAQR6 VGLL1 HDAC10 SCD CAPNS1 ERBB4 JAM3 TMEM44 PEX11B PAN2 WDR54 B4GALNT3 TLR7 ZSWIM6 IRF2BPL GRHL3 ZNF580 AHRR CD99L2 ERVV-1 INSIG1 HLA-E SASH1 AFF1 CNNM2 SPAG4 PHYKPL IGBP1 LIMCH1 TRPV2 UBALD2 ZKSCAN1 ATP10B CRAT CD274 PITPNM2 MYCN KMT2C SPATA13 SPTLC3 RORA RAB8B NHSL3 HMGB3 NEU2 ANO9 BMP1 ANKZF1 CPM TLE3 NET1 GRAMD4 MAP3K4 CBLB EGR1 UCKL1 PRUNE2 TBC1D17 MYADM TWIST1 CTSB BTBD2 VGLL4 ITIH5 OSBPL10 GSN DOCK4 LENG8 RIMKLA TPCN1 PDK1 HMGCL TGFBR2 PRSS22 BBC3 ELMO1 PER1 ACTG1 TOM1L2 GHDC SLC38A3 CGN ERVW-1 PLPP3 PTPN21 TMEM94 ECE1 SPARC GLDN RYR1 RCOR2 S100P CERCAM MAN1A2 KCTD11 PPFIA4 CD55 SMPDL3B FOSB SEMA6C EEIG1 KDM5B TYRO3 DUSP5 ADAMTS1 FAM110A KIAA1549 ADGRE5 DOP1B EPN2 CYP11A1 NEDD9 HEXIM1 MAST4 PPP2R5B ABLIM2 STC1 MXRA8 PLEKHF1 PER2 ATP7B DELE1 PLA2G4F LYPD3 CKMT1B ABTB1 PPAN-P2RY11 SEMA6A MAPKBP1 FHDC1 C11orf68 CAPN6 RNF149 CASP14 HLA-G MXRA5 LIN28A PPP1R13L DIO2 CD9 AIF1L PTPN12 BAIAP2 ZNF358 KDM4C COL1A1 ERVFRD-1 TESK2 BLNK FOXJ3 ARHGAP45 ATOSA SLC16A3 RHOBTB2 CASP4 PRSS27 PDLIM3 MUC16 AMPD3 KDM3A TMEM40 BCKDHA PALM3 EXPH5 PTEN CD53 KIF13A MIA3 ARHGAP24 FADS3 DYNC2I1 ZNF292 TMC5 ACACB PAPOLA DHRS2 ZNF628 CPEB4 SYT16 PCTP TGFB1 CSF3R PNCK PIAS3 GRINA PRELID2 FLCN GPT2 SH3BP2 RREB1 FGFR1 GBE1 TBX3 SLC6A19 EPHX2 OSBPL9 FBRS TBC1D22A PRTG MACC1 RNF223 INSL4 ADM ATG9B MAP3K8 SNAI1 BNIP3 ABCA12 C1orf21 TET2 RAI1 PLXDC2 MYOD1 EEIG2 RNF24 TM9SF4 FYN COL5A1 FMNL2 OVOL1 PRKCH RAPGEF1 C2orf72 CKMT1A ARHGEF16 MKNK2 GSE1 MTNR1B ATP6V1C2 SGK1 GRM4 GTF2IRD1 APBB1IP PLIN2 SAT1 WIPF1 AFMID ENDOU CHD2 SLC35E1 CDH5 RALGAPA2 WDR27 SLC7A8 ABHD6 DDIT3 MYO1E ZNF439 XAGE2 ADGRF4 ITPR2 ACP5 TTLL3 CIRBP PLEKHA4 INSR TBC1D3L KDM6B PLXND1 PKP2 ALDOC LMBR1L PGF MXD1 CDC42EP1 SREBF1 SLC66A1 NR4A1 ABR AJM1 IFI6 SIK1 SERPINB9 MISP3 CREB5 FBLN1 NOTCH3 ARHGEF7 SORL1 CES1 AKNA PAM AGAP1 LPIN3 XYLT1 SWAP70 CCSAP CMYA5 WNK2 VTCN1 SEMA6D ZNF33B SULT1A3 BCL9L TCF7L2 MINK1 QTGAL ITGAM SIGIRR TEN1 ZNF581 PGK1 NPIPA1 COLEC12 BICRA CDK19 DIP2C ENO1 DLG5 RAB17 TPPP3 TPH2 EGFR RGL2 PABPC1 CRIP2 MAPK4 PPP1R12B STRC DMXL2 CD276 CCNL2 ABCC1 GABRE PBXIP1 UAP1L1 SLC75A1 TLCD3A PLEKHA2 TPP1 MGLL ELL2 TRIM34 ITGA5 QSOX1 TET3 DAZAP2 SH3GLB2 SEMA4C AFAP1 PLAC8 TRADD NRXN2 HDAC5 CNNM4 CCR7 LPCAT1 NBPF14 CEP131 TAF4B HACL2 OPHN1 CGA GPR32 ACSL6 AKAP8L FLNC AUH HSD3B1 INSIG2 LRRC3 SLC1A6 TBC1D9B WWP2 KLF13 ADGRE2 MAML2 NR4A3 GAREM1 CEP68 H2AC25 SERPINB1 ZSCAN18 STAT2 FOSL2 TNIP1 PLK2 TRIB1 ATP1A4 AFAP1L1 OBSCN JMJD7-PLA2G4B COL27A1 MID1 FOXO6 HSD11B2 SOCS3 ENTPD2 CASKIN1 ERO1A PPARD FAM219A ERVV-2 STS EPB41L3 GOLGA4 CARMIL2 TNFRSF1B IDS SERPINE1 UNC13D SYT7 MOB3A RALGDS TMEM154 DNASE1L3 CCNG2 AKR7A2 PTPRJ RLF MZF1 ZNF341 ARRDC2 LRP1 NRIP1 CHSY1 MAMDC4 HSPB8 CYSLTR2 RIN2 DUSP8 ACKR3 USHBP1 SH3TC2 GATA2 DLX3 SLC2A1 FNTA DGKZ GASK1A CSF1R FMNL1 ERN1 SLC35H1 PIK3R1 IGSF8 TOMM20 C10orf95 TREML2 FHIP1A IL17RE LGALS9 UBE2Q2 TIAM1 REEP1 ACSF2 CLEC1A FAR2 MAML3 RIN3 RHOBTB1 WWP1 KLF4 VAT1 ADGRL3 NAV1 TUT7 HDAC6 HBP1 PAK3 IL11RA GAA CA12 SPRYD3 PITX1 TNFSF10 CGB3 TFAP2A ATXN7 SLN KSR1 GJA5 SLC1A1 GARRE1 TMEM101 HAPLN1 ALDH5A1 TNFAIP3 RGL1 CORO7 CTH FNIP1 FOS ABCA2 TFAP2C CALB2 DEPDC1B FHIP2B ATOSB IL2RB FYCO1 RNF207 SDC1 ELMO3 NHS TIPARP MNT JUP MIB2 FAM13A SIN3B PLCG2 GPR157 NREP UBE2O SPTSSA PPM1B MPI ABTB2 NPEPPS CEP63 FAM162A GUCY1A2 SRSF5 PLAUR RAC3 GLIS2 PLEC LYN DPF3 STAT6 SPTBN5 IQANK1 FNDC10 EGFL8 SLC40A1 SMAD7 ARRDC3 SP140L AP5Z1 NRXN3 DGLUCY SLC8B1 NECTIN4 FBXL8 TINCR NEURL1 PFKFB4 POR GRB7 PARM1 PLD2 TAF4 ABLIM3 CAV1 CKB ERBB3 SLC7A2 CGB7 NEBL BTG1 C1QTNF6 GBP2 GADD45G MBNL3 ELF3 BEAN1 SLC16A5 VSIR CITED4 NOS3 YPEL2 HEY1 MFSD2A FASN AP5B1 MUC5B RNF103 MIF PPP1R15B PKD1 NDRG1 ATP2C2 TRIM4 KALRN NIBAN2 IRF2BP2 SLC12A7 NBAS DAPK1 BHLHE40 CUL9 TEX14 HOOK2 IL1RAP KLHL29 STC2 SOX13 VEGFA DOCK9 MROH1 MYLIP NEIL1 LGALS16 SERINC5 MYOF ARHGAP12 CYP19A1 TUBB3 SLC6A8 PRKCZ TCAF2 UTY PARP8 FHIP1B FLNB SMPD3 CACNA1I AFF2 ANXA1 RING1 BGN SQSTM1 EZR TMEM51 H1-4 SULT1A4 MICALL2 PLXNA3 PPFIA3 AVPI1 TANC2 IER2 KRABD1 LCORL GRAMD1C TRIO SMARCA2 KLF6 MT-ND1
Column: 41467_2022_28365_MOESM4_ESM.xlsx-Supplementary_Data_19-Gene
Caption: regulated placental expression (traits and cohorts for each GWAS are summarized in Supplementary Data **1**)  Supplementary Data 1-21

Paper: PMC8817049
